Source: Rummagene, which extracts columns of genes from supplementary tables. Genes are given as human symbols even where the study used another organism, and not in the table's order.

Genes (8): CD209, CD274, CD36, CD40, CD74, CD80, CD83, CD86
Column: 204_2020_Article_2757.nxml--Antibody
Caption: DCs were placed in **1**  Antibodies used for flow cytometric analysis and their conjugation and manufacturersCD80DC-SIGNCD86CD83HLA-DRCD40CD36CXCR-4CD74PD-L1

Paper: PMC7303083
